Paper: PMC1828063
Gene lists read by software from the paper's tables and supplementary files (Rummagene). Names were converted to human gene symbols, whatever the organism studied; row order is not kept.

Column: 1471-2164-8-64-S1.xls-Sheet1-Gene_Name
Caption: extracted from leucocyte subsets from six normal controls were labelled and hybridised to Affymetrix U**1**  Additional file 1Cell type specific gene list. This gene list was used as the basis for the hierarchical clustering shown in Additional file 2  Click here for file
Genes (37): BTLA CCR3 CCR5 CCR6 CCR7 CD14 CD19 CD1C CD1D CD2 CD22 CD247 CD28 CD36 CD3D CD3E CD3G CD4 CD74 CD79A CD79B CD86 CD8A CD8B CR2 CXCR1 FCAR FCER2 FCGR2A FCGR2B IGH IGL KLRD1 TLR2 TLR4 TRA TRB

Column: 1471-2164-8-64-S4.xls-Sheet1-Gene
Caption: the positively selected cells was only an issue for one cell type, namely the CD**4**  Additional file 4Genes showing cell type specific expression patterns. Statistical analysis of the microarray dataset shown in Figure 1 (parametric analysis of variance, p < 0.05 with Bonferroni correction followed by a Student-Newman-Keuls post-hoc test) identified 2,641 probe sets that are differentially expressed between CD4+ and CD8+ T cells, CD19+ B cells, CD14+ monocytes and CD16+ neutrophils  Click here for file
Genes (1575): AAK1 AASDH AASDHPPT ABCE1 ABLIM1 ABRACL ACADM ACBD5 ACLY ACP1 ACSL1 ACTN1 ACTR10 ADA2 ADAM28 ADCY7 ADD3 ADGRE2 ADI1 ADK ADNP ADSL ADSS2 AFF3 AGA AGFG1 AGTPBP1 AGTRAP AIF1 AIMP1 AKAP11 AKR1A1 AKR1B1 ALDH1A1 ALDH2 ALG13 ALG5 ALG8 ALKBH7 ALOX5 ANAPC10 ANAPC11 ANAPC5 ANP32B ANP32E ANXA1 ANXA2 ANXA4 ANXA5 ANXA7 AOAH AP1S2 AP2M1 AP2S1 APEX1 API5 APLP2 APOBEC3A APOBEC3G APPL1 APRT AQP9 ARCN1 ARHGAP26 ARHGEF3 ARID1A ARID5B ARL4C ARL6IP1 ARPC1B ARPC4 ASAH1 ASF1A ASGR1 ASH1L ATF1 ATF2 ATG12 ATG3 ATIC ATOX1 ATP11A ATP1B3 ATP5F1A ATP5F1B ATP5F1C ATP5MC2 ATP5MC3 ATP5MG ATP5MJ ATP5PB ATP5PO ATP6AP2 ATP6V1A ATP6V1B2 ATP6V1C2 ATR ATRX ATXN10 BACH1 BACH2 BAG5 BANF1 BANK1 BASP1 BBLN BCAS2 BCL11A BCL11B BCL2 BCLAF1 BDP1 BET1 BID BIRC6 BLCAP BLNK BLVRA BLVRB BMI1 BMP2K BNIP3L BORCS7 BRI3 BST1 BTAF1 BTF3 BTG1 BTK BTLA BTN3A3 BUB3 BZW2 C12orf57 C21orf91 C5AR1 C5orf15 C6orf62 CACNA2D3 CALM1 CALR CAMK2G CAMLG CAMTA1 CAND1 CANX CAPG CAPN2 CAPNS1 CAPNS2 CAPRIN1 CASP1 CAST CBFB CBLB CBX3 CCDC59 CCDC90B CCL5 CCND2 CCNG1 CCNY CCR1 CCR2 CCR7 CCT2 CCT3 CCT6A CCT7 CCT8 CD14 CD163 CD1D CD2 CD22 CD27 CD28 CD302 CD33 CD36 CD3D CD3G CD44 CD47 CD48 CD52 CD58 CD69 CD74 CD79A CD79B CD81 CD84 CD86 CD8A CD8B CD93 CD96 CD99 CDA CDC16 CDC25B CDC42EP3 CDC5L CDK2AP1 CDR2 CEBPG CEBPZ CELF1 CEP170 CEP68 CEPT1 CES1 CETN3 CFAP20 CFAP206 CFD CFP CGGBP1 CHCHD2 CHCHD5 CHD1 CHD2 CHMP4B CHST15 CHST6 CIAO2B CIB1 CIRBP CISD1 CKS2 CLEC12A CLEC2D CLEC4A CLEC4D CLEC4E CLEC7A CLIC4 CLN6 CLNS1A CLPTM1L CLTA CLTC CMC2 CMPK1 CMTM2 CNDP2 CNIH1 CNIH4 CNOT2 CNOT7 CNPY2 CNPY3 COA3 COIL COMMD10 COMMD9 COMT COPA COPB1 COPB2 COPE COPS2 COPS4 COPS5 COPS8 COPZ1 CORO1C COTL1 COX11 COX16 COX4I1 COX5A COX6C COX7A2L COX7C COX8A COXFA4 CPD CPNE3 CPSF6 CPVL CR2 CREBL2 CREG1 CRIP1 CRTAM CRTAP CRYZ CSDE1 CSE1L CSF1R CSF2RA CSF2RB CSF3R CSNK1A1 CSNK2B CST3 CST7 CSTA CSTB CTBP1 CTBP2 CTCF CTNNA1 CTNNB1 CTR9 CTSA CTSB CTSC CTSH CTSS CTSW CTSZ CUL1 CUTA CWC15 CWC27 CX3CR1 CXXC5 CYBB CYBRD1 CYCS CYFIP1 CYLD CYP1B1 CYSLTR1 DAPK1 DARS1 DCK DCPH1 DCTD DCTN4 DCTN6 DDOST DDT DDX1 DDX17 DDX18 DDX24 DDX39A DDX3Y DDX41 DDX47 DDX50 DEGS1 DENR DERA DGKA DGUOK DHPS DHX15 DHX36 DIMT1 DMXL1 DNAJB9 DNAJC10 DNAJC15 DNTTIP2 DOCK2 DOCK9 DPM1 DPYD DPYSL2 DR1 DRG1 DSE DSTN DUSP6 DYNC1I2 DYNLL1 DYNLRB1 DYNLT3 EAF2 EBAG9 ECHDC1 ECHS1 ECI2 EDF1 EEF1A1 EEF1B2 EEF1D EEF1E1 EEF1G EEF2 EID1 EIF2AK1 EIF2AK3 EIF2S1 EIF2S2 EIF2S3 EIF3A EIF3C EIF3D EIF3E EIF3F EIF3G EIF3H EIF3I EIF3J EIF3L EIF3M EIF4A1 EIF4B EIF4E EIF4E2 EIF5 ELAVL1 ELK3 ELOC ELP1 EMC2 EMG1 EMILIN2 ENO1 ENTPD1 ENY2 EPB41L3 EPRS1 EPS15 ERGIC3 ERH ERP29 ERP44 ESD ESYT1 ETFA EVL EXOSC1 EXOSC10 EXOSC8 EZR F11R F5 FAM107B FAM162A FAM3C FAU FBXO10 FBXO7 FBXW2 FCER1G FCGR1A FCGR2A FCGR2B FCGRT FCMR FCN1 FCRL1 FCRL3 FCRLA FDFT1 FGL2 FGR FIBP FIS1 FKBP11 FKBP1A FKBP5 FLI1 FMC1 FNBP1 FNDC3B FNTA FOSL2 FOXP1 FPR1 FPR2 FRG1 FTH1 FTSJ1 FUCA1 FUCA2 FUNDC2 FXR1 FXYD5 FYB1 FYN G3BP1 G3BP2 GALC GAPDH GATA3 GCA GCH1 GDE1 GFM2 GIMAP1 GIMAP2 GIMAP5 GIMAP7 GLB1 GLG1 GLIPR1 GLIPR2 GLO1 GLOD4 GLRX3 GLS GLUL GM2A GNAQ GNB1 GNL2 GNLY GNPAT GNS GORASP2 GPI GPR171 GPR18 GPR183 GPX1 GPX4 GRK3 GRN GRSF1 GSTO1 GSTP1 GTF2A2 GTF3A GTF3C6 GUSB GYG1 GZMA GZMK H2AZ2 H4C6 HADHA HAL HAVCR2 HCK HCST HDAC2 HDDC2 HEBP1 HERPUD1 HEXB HHEX HIKESHI HINT1 HIPK1 HIPK2 HK1 HK3 HLA-DMB HLA-DOB HLA-DPA1 HLA-DPB1 HLA-DQA1 HLA-DQB1 HLA-DQB2 HLA-DRA HLA-DRB3 HLA-F HMGN1 HMGN3 HNMT HNRNPA1 HNRNPA2B1 HNRNPDL HNRNPH1 HNRNPM HNRNPR HNRNPU HP1BP3 HPRT1 HPS3 HPSE HSD17B4 HSP90AA1 HSP90AB1 HSPA1A HSPA8 HSPA9 HSPD1 HSPE1 HTATSF1 HUWE1 IARS1 ICAM2 ICE1 ID2 IDH1 IDH3A IDH3G IER3IP1 IER5 IFI30 IFI44 IFNGR2 IFT81 IGFBP7 IGL IGSF6 IKZF1 IKZF3 IL10RA IL13RA1 IL27RA IL32 IL6R IL6ST IL7R ILF2 ILF3 IMMT IMP3 IMP4 IMPA2 INPP4A IPO5 IQGAP2 IREB2 IRF2BP2 IRF8 ITGA4 ITGAE ITGAM ITGB1 ITGB2 ITK ITM2A JAK2 JAML JCHAIN KARS1 KCNE3 KCTD12 KHDC4 KHDRBS1 KIAA0513 KIAA1143 KIAA1191 KIDINS220 KIF2A KLF10 KLF12 KLF13 KLF4 KLHDC2 KLRB1 KLRG1 KLRK1 KMO KRAS KRTCAP2 KTN1 KYNU LACTB LAMP1 LAMP2 LAMTOR2 LAP3 LAPTM4A LARS1 LAT LAT2 LATS2 LBH LCK LCP2 LDHA LDHB LEF1 LEPR LEPROT LEPROTL1 LGALS1 LGALS2 LGALS3 LGALS8 LILRA5 LILRB1 LILRB2 LIMS1 LIPA LIPT1 LMO2 LNPEP LPAR6 LRPPRC LRRC8D LSM2 LSM5 LSM6 LSM7 LSM8 LST1 LTA4H LTAP1 LUC7L LUC7L3 LY86 LY9 LYN LYPLA1 LYRM2 LYSET M6PR MACF1 MACROH2A1 MAFB MAGOH MAL MALSU1 MALT1 MAML3 MAN2A1 MAP3K7 MAPK1IP1L MARCKS MAT2A MATR3 MBD2 MBD4 MBNL1 MCEE MCFD2 MCM5 MCTS1 MDH1 MDH2 ME2 MED28 MEF2A MEF2C MEGF9 MEMO1 MESD METAP2 METTL3 METTL5 METTL9 MFF MGAT2 MGAT4A MGST1 MGST2 MGST3 MICAL2 MIF MIS18BP1 MKKS MNDA MOAP1 MORF4L2 MRPL1 MRPL13 MRPL15 MRPL16 MRPL18 MRPL20 MRPL21 MRPL22 MRPL27 MRPL3 MRPL34 MRPL36 MRPL39 MRPL40 MRPL43 MRPL47 MRPL48 MRPL50 MRPL51 MRPL53 MRPL57 MRPL9 MRPS12 MRPS14 MRPS17 MRPS18C MRPS21 MRPS23 MRPS24 MRPS27 MRPS28 MRPS30 MRPS31 MRPS33 MRPS35 MRPS7 MRPS9 MS4A1 MS4A14 MS4A4A MS4A6A MS4A7 MSMO1 MSRB1 MT1X MTCH2 MTDH MTF2 MTHFD2 MTIF3 MTMR12 MTO1 MTSS1 MYC MYO1F MYOF N4BP2L1 NAAA NAE1 NAGA NAGK NAP1L1 NARS1 NCBP2 NCF2 NCK1 NCKAP1L NCOR1 NCR3 NDFIP1 NDUFA10 NDUFA11 NDUFA12 NDUFA3 NDUFA5 NDUFA6 NDUFA7 NDUFA9 NDUFAB1 NDUFB10 NDUFB11 NDUFB2 NDUFB5 NDUFB9 NDUFC2 NDUFS4 NDUFS5 NDUFS6 NDUFS7 NDUFS8 NDUFV2 NDUFV3 NELL2 NEMF NFATC2 NFE2 NFU1 NFYB NGDN NIBAN1 NIBAN3 NIF3L1 NIFK NINJ1 NIPBL NIPSNAP2 NIPSNAP3A NKG7 NLRC3 NLRC4 NLRP3 NMD3 NME1 NME2 NMT1 NOAZFP NOD2 NOL7 NONO NOP53 NOP58 NOTCH2 NPC2 NPL NPM1 NPTN NRG1 NSA2 NSL1 NUCB2 NUCKS1 NUDT21 NUP107 NUP214 NUP43 NUP62 NUP88 NUTF2 NXF1 OAS1 OAT OCIAD1 ODC1 OGT OLA1 OLIG1 OMA1 ORC5 OSBPL10 OSBPL11 OSTC P2RX5 P2RY10 P2RY13 P4HB PABPC1 PABPC3 PAFAH1B1 PAK1 PALM2AKAP2 PAM PANK3 PARK7 PAX5 PCF11 PCM1 PCMT1 PCNA PCNP PDCD6IP PDE7A PDGFC PDHA1 PDHB PDLIM1 PDP1 PECAM1 PEX2 PFDN4 PGD PGK1 PGLS PHACTR2 PHB2 PHC3 PHF11 PHF3 PHPT1 PICALM PIGF PIGP PIK3CB PIK3R1 PILRA PIN4 PKIG PKM PLA2G7 PLAAT4 PLAC8 PLAUR PLEKHA2 PLEKHB2 PLEKHF2 PLP2 PLPP5 PLRG1 PLSCR1 PLSCR3 PLXDC2 PLXNB2 PLXNC1 PNN PNOC PNRC2 POLE3 POLR1H POLR2G POLR2H POLR2I POLR2K POLR2L POLR3K POP4 POP5 POPDC2 POU2AF1 PPA2 PPHLN1 PPIA PPIB PPIL3 PPP1CC PPP1R2 PPP2CB PPP2R5C PPP6C PPT1 PRAM1 PRDX1 PRDX4 PRDX6 PRICKLE4 PRKACB PRKAR2A PRKCB PRKCD PRKCH PRKRA PRNP PRP4K PRPF40A PRPF6 PRPF8 PRRC2C PSAP PSEN1 PSIP1 PSMA1 PSMA4 PSMA5 PSMA6 PSMA7 PSMB2 PSMB4 PSMB7 PSMC2 PSMC6 PSMD10 PSMD13 PSMD14 PSMD8 PSMG2 PTAFR PTBP1 PTDSS1 PTGER4 PTMA PTP4A2 PTPN11 PTPN2 PTPN4 PTPRCAP PTPRE PTPRK PUM1 PWP1 PXK PYGL QPCT QRSL1 RAB10 RAB11A RAB29 RAB2A RAB31 RAB9A RABGGTB RAC1 RACK1 RAE1 RAN RANBP2 RANBP6 RAP2B RAP2C RAPGEF6 RARS1 RARS2 RASA1 RASGRP1 RASSF4 RB1 RBBP4 RBBP7 RBL2 RBM15 RBM25 RBM3 RBM39 RBM8A RBMX RBP7 RBPJ RBX1 RCBTB2 RCOR1 RECQL REPS1 RFC4 RGCC RGS10 RGS18 RGS2 RHOH RIN2 RMDN1 RNASE2 RNASE4 RNASE6 RNF11 RNF130 RNF135 RNF138 RNF144B RNF149 RNF34 RNF38 RNF6 RNF7 RNH1 RO60 ROMO1 RORA RP2 RPA1 RPA3 RPL10 RPL10A RPL11 RPL12 RPL13 RPL13A RPL14 RPL15 RPL17 RPL18 RPL18A RPL19 RPL21 RPL22 RPL23 RPL23A RPL24 RPL27 RPL27A RPL28 RPL29 RPL3 RPL30 RPL31 RPL32 RPL34 RPL35 RPL35A RPL36 RPL36A RPL37A RPL38 RPL39 RPL4 RPL41 RPL5 RPL6 RPL7 RPL7A RPL8 RPL9 RPLP0 RPLP1 RPLP2 RPN2 RPS10 RPS11 RPS12 RPS13 RPS14 RPS15 RPS15A RPS16 RPS17 RPS18 RPS19 RPS2 RPS20 RPS21 RPS23 RPS24 RPS25 RPS26 RPS27 RPS27A RPS27L RPS28 RPS29 RPS3 RPS3A RPS4X RPS4Y1 RPS5 RPS6 RPS7 RPS8 RPSA RRAGA RRAS2 RREB1 RRP1B RSL24D1 RSU1 RTCA RTCB RTN1 RTN3 RTN4 RTRAF RUBCNL RXRA S100A10 S100A11 S100A12 S100A6 S100A8 S100A9 S100P S100Z SACM1L SAMD3 SAMHD1 SAMM50 SAR1A SAR1B SAT1 SAT2 SATB1 SBF2 SCAF8 SCARB2 SCFD1 SCML4 SCOC SCP2 SCPEP1 SEC11A SEC16A SEC23A SEC23B SEC23IP SEC24B SEC61G SEC62 SEC63 SEH1L SELENOH SELENOW SELPLG SEPTIN2 SERBP1 SERP1 SERPINA1 SERPINB1 SERPINB9 SESN3 SET SF1 SF3A3 SF3B5 SFPQ SGK1 SGPP1 SH2D1A SH3BGRL3 SH3BP5 SH3YL1 SHMT1 SHTN1 SIRPA SIRPB1 SIRPB2 SKAP1 SKAP2 SKIC3 SKIC8 SLBP SLC15A3 SLC20A1 SLC25A3 SLC25A40 SLC25A5 SLC25A6 SLC30A1 SLC31A2 SLC35A5 SLC38A1 SLC40A1 SLC44A1 SLC46A2 SLC7A7 SLC8A1 SLC9A6 SLIRP SMAD2 SMARCE1 SMC1A SMC3 SMCO4 SMG1 SMNDC1 SNAP23 SNRNP200 SNRPB2 SNRPD1 SNRPD2 SNRPD3 SNRPE SNRPF SNRPG SNRPN SNU13 SNX10 SNX17 SNX2 SNX3 SNX5 SOAT1 SOD1 SOD2 SON SOX4 SP140 SPATA13 SPG21 SPIB SPIDR SPTLC1 SPTLC2 SPTSSA SRP19 SRRM1 SRRT SRSF10 SRSF11 SRSF2 SRSF3 SRSF5 SRSF7 SS18L2 SSB SSBP1 SSR1 SSR2 SSR3 SSR4 ST13 ST3GAL6 ST6GAL1 STAMBPL1 STAP1 STARD7 STAT4 STAU1 STK17A STK26 STOM STRAP STX12 STX8 STXBP2 SUCLG1 SUCLG2 SUGT1 SULF2 SULT1A1 SULT1A3 SUMO3 SUN1 SWAP70 SYK SYNCRIP SYNE1 SYNGR2 SYPL1 TAF11 TAF9 TALDO1 TANK TAS2R14 TASOR TAX1BP3 TBC1D4 TBC1D8 TBCA TBXAS1 TCERG1 TCF4 TCF7L2 TCL1A TCP1 TECR TERF2IP TES TFAM TFEC TFRC TGFBI TGOLN2 TGS1 THAP12 THEMIS THEMIS2 THOC2 THOC7 THYN1 TIA1 TIAM1 TIFA TIGAR TIMM13 TIMM17A TIMM23 TIMM9 TIMMDC1 TIMP1 TIMP2 TKT TLK1 TLR1 TLR2 TLR4 TLR7 TLR8 TM6SF1 TM9SF3 TM9SF4 TMED10 TMED5 TMEM126B TMEM131 TMEM147 TMEM14A TMEM14B TMEM14C TMEM230 TMEM243 TMEM50B TMEM9B TMOD3 TMX1 TNFAIP2 TNFAIP8 TNFRSF10B TNFRSF17 TNFRSF1B TNFSF10 TNFSF13 TNFSF13B TNKS2 TNPO1 TNS3 TOB1 TOMM20 TOMM7 TOMM70 TOP2B TP53 TPD52 TPP1 TPRKB TRA TRA2B TRAF3IP3 TRAF5 TRAM1 TRAPPC4 TRAPPC8 TRAT1 TRB TRG TRIAP1 TRIB1 TRIM59 TRIP12 TSHZ1 TSN TSNAX TSPAN13 TSPAN3 TSPO TSPYL1 TTC3 TUBB TVP23B TYROBP U2SURP UBA2 UBE2D1 UBE2D2 UBE2E1 UBE2E3 UBE2H UBE2N UBE2V1 UBE2V2 UBE3A UBE4A UBL5 UBP1 UBQLN1 UBQLN2 UBR4 UBXN4 UCHL3 UCP2 UFC1 UFM1 UGP2 UHMK1 UPF3B UPP1 UQCRB UQCRC1 UQCRC2 UQCRFS1 UQCRH UROD USP1 USP16 USP3 USP33 USP34 USP47 USP7 UTP18 UTP3 UTP4 UTRN UXS1 UXT VAMP3 VAMP7 VAMP8 VBP1 VCAN VDAC1 VEZT VIM VMP1 VPREB3 VPS35 VPS36 VPS45 VSIR VTA1 WAPL WARS1 WASHC3 WASHC4 WBP11 WDFY1 WDR11 WSB1 WSB2 WTAP XPNPEP1 XPO1 XRCC6 YBX1 YBX3 YIPF5 YME1L1 YTHDF2 YWHAB YWHAE YWHAG YWHAQ YY1 ZBTB1 ZBTB11 ZBTB33 ZC3H15 ZC3HAV1 ZEB2 ZFAND5 ZFR ZMIZ1 ZMYM6 ZNF101 ZNF106 ZNF207 ZNF211 ZNF22 ZNF277 ZNF410 ZNF600 ZNF655 ZNF91 ZNHIT3 ZRANB2
